Paper: PMC7411464
Gene lists read by software from the paper's tables and supplementary files (Rummagene). Names were converted to human gene symbols, whatever the organism studied; row order is not kept.

Column: 5257896.f4.csv--TF; 5257896.f6.csv--TF
Caption: Supplementary Table S4: raw data for hypergeometric results between lncRNAs and TFs  Click here for additional data file
Genes (91): ZNF524, PURA, GABPB2, ZNF124, EPAS1, KLF4, ZNF564, ZNF586, ZNF235, YAF2, KLF11, RUNX1T1, ZNF324, ELK4, FOXP2, BRWD1, HOXD3, CEBPA, ZNF493, ZNF510, ZNF747, HOXA4, ARID5B, ERG, ZDHHC21, CHD2, NFAT5, ZNF571, POU2AF1, MDM4, ZBTB20, IRF4, ERCC6, ZNF254, AATF, FOXF1, EOMES, GFI1, ZNF26, RBM15, HMGA2, NR3C2, POU2F2, ZBTB37, DMTF1, EBF3, RORA, ZNF81, TFEC, ZNF417, BDP1, ZNF141, ATM, ZNF519, ZNF117, APC, EDF1, MATR3, EZH1, ZNF410, ZNF566, ZNF248, ZNF546, ANKRA2, REL, ZNF445, PRDM1, HOXA5, HOXD11, ZNF483, ZNF91, HCLS1, TEAD1, SHPRH, PIAS2, ZNF236, MEIS2, BAZ2B, RREB1, ZNF573, HOXA3, PPARG, NR2C2, HOXC11, HABP4, STAT1, ZNF382, ZNF451, HMBOX1, REXO4, ZNF283

Column: 5257896.f1.csv--Tags
Caption: Supplementary Table S1: raw data for processed mRNA expression from TCGA  Click here for additional data file
Genes (1388): ZNF395, TCF12, POLR3A, MCM6, EIF2AK2, RREB1, HDAC3, ING5, ARID4A, HMGN1, HOXA3, ZNF175, SAP30, NR1H3, TGIF2, SMARCB1, CTNNBL1, EP400, ZNF584, ERCC8, GLI2, SCML1, ZNF333, MAX, RUNX1T1, ZNF524, TEAD3, NCOA4, MED8, KLF10, TAF10, KHDRBS1, ZDHHC16, PAPOLG, TRIM16, TSC22D1, KLF16, TLE1, ZDHHC6, USF1, ZNF124, HMGA2, YEATS4, ZNF500, ATF1, NKX2-5, HDAC1, SMAD1, SMARCC1, CHD2, ZNF341, ZNF70, RNF4, HMG20A, SUFU, XRCC6, ZNF174, DDB1, EPAS1, SUPT7L, POLR2E, DEDD, TCF7L2, ZNF514, SIRT4, ZNF100, ASB6, HOXA9, NKX2-2, MXD4, TULP4, ZNF445, ZNF479, FOSB, CBX6, LIMD1, POLR3B, OLIG2, MAFK, DDIT3, ZNF580, MCM4, CEBPB, IRF1, FOXL2, E2F3, ZNF230, NFAT5, POLR1A, STAT5B, COIL, AATF, CXXC1, E4F1, HOXC10, EHMT2, ZNF573, AR, HOXA13, PHF12, ZBTB2, GTF2H1, ZFP36L1, LZTR1, HOXD3, TFAP2E, BIN1, ELK4, SHPRH, YY1, CHD4, NRF1, TBL1X, GFI1, MYEF2, NEUROD1, PPARG, MXD3, H2BC15, NFIB, PHF10, NFKBIA, SOX21, VHL, CRABP2, TEAD1, RNPS1, WBP11, ZNF462, DMRT3, CTDP1, BRD1, ZNF275, NR4A2, CTDSPL, ATF4, NR5A2, ZBTB40, SIRT3, REL, FOXP4, BCOR, GTF2F1, ZNF32, ZNF10, AFF1, SP8, NPM1, APBB2, PPAN, CREB3L4, POU3F1, SNAI1, SATB1, POU4F1, ZNF587, TWIST1, NR1H2, ETV5, CBFA2T2, ZNF597, TCEAL1, ZNF585B, TAF1, ZBTB39, BOLA1, DLX6, ZIC2, TOPORS, EP300, SREBF1, MYCN, IRF8, RBM14, PLAGL1, ZNF564, ID4, SND1, AFF4, ZDHHC13, NOTCH2, ELL3, NR2C1, SAP30BP, PRDM10, IFI16, SUPT3H, NR1D1, POLR2L, ATF7, SOX7, ASCC2, TCFL5, ZNF410, HIVEP3, ELF2, RORC, ASH2L, HOXB4, BLZF1, SUB1, CEBPA, ZNF138, ZNF747, NHLH2, EGR3, PLRG1, TCEA1, MLXIP, PRDM4, EN2, PGBD1, RFX3, HMGB3, CREB1, ZNF90, ELL, TAF6, PER1, SMAD4, KLF6, ZBTB22, MEF2D, RAD51, ZNF354A, HDAC2, L3MBTL4, ING4, ZNF589, ZNF559, ZNF639, MEF2C, SMARCA1, ZNF35, TSHZ1, FLI1, ZNF141, PBXIP1, ZNHIT3, HOXC9, HOXA7, MAFF, GMEB2, SMARCAD1, ZNF473, HOXC13, SMURF2, HR, BUD31, TFDP1, RXRA, ZNF44, E2F5, DMAP1, TAF9, PAX3, NFKBIB, SNAI2, REXO4, RBM15B, GLIS3, NCOA3, SOX5, RFX1, PRDM1, HTATSF1, HOXB5, SSX2, MYT1L, PPARA, CNOT4, IKBKG, TSC22D4, ASCC1, MXD1, ZNF22, PARN, ZNF583, MRTFB, CIITA, SMARCA4, CBX7, TBX19, HTATIP2, RORA, FBXL19, NCOR2, ZFP41, SIX4, HMG20B, ZNF117, H2BC3, EN1, EBF3, PRDM6, ZNF276, TEAD4, ZNF257, TAF4B, EHMT1, RFX2, COPS2, OLIG1, BCL11B, SMAD6, HOXD10, TAF11, CLOCK, ZNF563, GON4L, ESR1, RORB, TARDBP, SOX6, HHEX, MDM4, HSBP1, SOX3, HAND2, NFKBIL1, ZNF12, GTF2A1, TLE3, ZNF134, DCP1A, LHX2, CDX2, MLX, ZNF229, ZKSCAN1, ZNF239, THRAP3, ESPL1, STAT2, TRERF1, TBX15, SOX17, HELZ, ZNF33A, PHF19, TARBP1, HIF1AN, ARID1B, ETS2, GLI4, TFPT, E2F6, TSHZ3, PKNOX1, MTA3, MNT, YTHDC1, ZNF451, APBB1, TAF15, HIF1A, SLC2A4RG, PNRC2, CTNNB1, GTF3A, INTS12, ZNFX1, ZNF304, ZNF287, SALL4, ZBTB5, NR3C2, BRPF1, HES1, ZNF513, KLF14, ZNF133, ZNF140, ZNF350, ZNF219, ZMYND11, RNF14, BDP1, ILF2, NEIL2, IRF2, GLIS1, RBBP4, MCM8, HIVEP2, ZBTB11, ZNF675, BAZ2B, ELAVL2, ZNF273, ARID4B, SCML2, PWP1, FOXE1, NKD2, TRIB3, ID1, LHX6, SMARCA5, JMY, CTBP1, DPF1, NFATC4, BRPF3, KLF7, ZNF155, CAVIN1, ZNF202, SP1, TRIM28, JDP2, ASB8, ETV4, ANKZF1, PPARGC1B, BACH1, BCL11A, TRIM22, SCMH1, CREB3L1, LEF1, PHF5A, SOX12, SFMBT1, ZNF519, HEY1, SATB2, ZBTB1, HEXIM1, TFDP2, ZFP91, ZNF502, IRF4, ZNF585A, EGR2, ZNF92, ZNF708, SIM1, ZFPM2, BTAF1, TRPS1, ISL2, CNOT8, ZNF566, IRF5, ASB1, TBC1D2B, GTF2IRD1, BCLAF1, SP100, PURA, NCOA1, NOTCH3, TEAD2, HCFC1, ATF5, HIVEP1, TFCP2L1, HSF2BP, PBX2, POGK, TP73, ZNF250, TSG101, ZNF281, POLR2H, MLXIPL, ZNF207, POLR2F, ZNF75A, ZNF71, IVNS1ABP, LMO2, CDC5L, RARG, MYOCD, RNF2, ZNF76, FOXN4, ZNF200, ABTB1, SFPQ, FOS, POLR3K, IKBKB, ZFP30, NR2F6, ANKRD10, ERCC6, ZBTB33, TSC22D3, FUBP1, POLR3H, FUS, HMGN3, POLR2I, PRDM8, HOXD8, ZNF549, TBX21, NCOA2, IRX2, RELB, SPEN, SIX3, SHOX2, ZNF554, MEF2A, SSBP2, PIR, RFX5, ZNF432, BARX2, GABPB2, FUBP3, HDAC9, CITED4, SAFB2, TRRAP, ZNF443, COPS5, BTG2, ZNF235, SOX9, TBC1D22A, ZBTB26, TAF5L, ZNF550, PHF8, ZNF85, ZHX2, RBL1, BRCA2, ZNF624, SOX11, ZBTB7A, KLF3, TFEB, HMGN2, ZNF177, IRX3, SMAD2, HNF4G, ZBTB12, TCF3, TNFAIP3, SRRM1, ETV6, ZNF670, MBD1, XRCC5, MSX1, BBX, CHURC1, ZNF446, SREBF2, SP4, FOXD1, ETV3, LMO3, CTNNBIP1, TRIM25, ADNP, ATRX, JUND, TEF, EYA3, MLLT6, ZNF19, KLF2, MAF1, ANKS1A, HOXB7, ZNF689, HOXC5, DEAF1, SAP18, TCF19, RERE, PHF14, DDX5, SNAPC3, MAFB, BAZ1A, ZBTB32, MED6, ZNF84, C1D, TBR1, MTF2, GATA4, ZNF480, POLR3E, PIAS1, RING1, JMJD1C, ZSCAN2, ZBTB10, ZNF25, CIC, HES4, TBPL1, POLR3C, CBX4, MEIS2, NCOR1, RNF141, OTX1, PHF13, ZNF227, LHX1, ZNF627, BTF3, NMI, SIX2, ZNF248, TAF4, ZNF483, STAT1, ZNF267, ZNF17, ZNF595, EEF1A1, ASB9, TULP3, ZNF570, PAX6, POU2F1, ZNF544, DDB2, ZFP37, PAX7, USF2, E2F8, UBTF, SPI1, HOXD11, FOSL1, NR2E1, MKX, SNW1, DNMT3A, ZNF394, PCBD2, ZNF81, ERF, ZNF700, MTF1, DNMT1, WWP1, RBAK, HMBOX1, PPARGC1A, TFAP4, NR4A1, ECD, SNIP1, PAX2, OVOL2, POU2F2, CBFA2T3, MTA2, PTMA, JUNB, ZNF226, HMGB2, FHL2, NFATC3, ZNF613, KLF11, DEDD2, ZBTB6, PARP1, SNAPC1, TMF1, ZFP62, ERG, IRF2BP1, NR1I3, ERCC2, ZNF347, PHF23, ZBTB7B, FOXP2, EED, PER3, DLX2, SNRPD1, H1-10, RBM15, MEIS1, TBX2, TSC22D2, SETBP1, RUNX2, CNOT7, TAF7, GLIS2, BRIP1, DENND4A, PSIP1, MAF, SIM2, FOXH1, KLF15, POU2AF1, POLR1D, ZNF626, MLLT3, FOXL1, XRCC3, POU3F2, ZNF300, ZNF343, PPARD, ZNF282, FOXJ3, ZNF398, DHX38, HOXA5, HOXB3, ELF3, PRDM2, NR2C2, RLF, JUN, ELK3, SEC14L2, SP3, POLR1B, KLF4, EZH2, ANKRD49, ZBTB43, ZNF93, ZFP2, PBX4, HOXA1, RBBP7, GATA2, ZNF592, ARNT, DRAP1, E2F2, SNAPC2, ZNF709, FMR1, NFKB2, ZNF195, ZNF644, NAB1, VAX1, NCOA6, SS18L1, NFIX, BARD1, MYB, ING2, ZNF404, ZNF417, NEUROG2, CREB5, CREM, DR1, GABPA, SMARCC2, TRIM29, ZFPM1, FOXF1, NFE2L3, ZNF20, CHD1, CEBPD, TAF13, RUVBL1, MATR3, CBFB, EWSR1, SIRT5, TOB1, ZNF326, ZNF671, ZNF143, HMGN4, MAML1, DMTF1, PHTF1, ZNF679, RBL2, GLI3, FOXK2, MSX2, RUNX1, MCM2, PIAS3, ZNF540, HOXD9, TIMELESS, DOT1L, SERTAD2, ZNF510, MCM5, ZNF254, YBX1, ZFP64, POLR1E, PRDM16, ZNF225, TBP, ZNF469, MYC, FXR1, ZNF232, NFKB1, ZNF14, SMAD3, DLX3, ZNF383, ZNF26, ZNF875, MBD3, SIN3B, PBX1, SMARCA2, SALL1, MED31, POU6F1, GTF2B, TGFB1I1, ZNF610, ZNF324, ZNF30, ZNF214, ZNF23, SP140, HCLS1, YAF2, PLAG1, AHCTF1, KLF13, TCEA2, ZFPL1, STAT5A, PQBP1, DAXX, HIPK2, EHF, FXR2, ASH1L, LDB1, ZIC1, ZNF317, RFXAP, BZW1, XBP1, GATA6, ASCL1, EMX2, PCBD1, GTF3C1, ZNF121, PITX1, ANKRD6, REST, TAF5, PER2, ZNF212, ZNF142, FOXP1, GTF2F2, ZNF334, ZNF319, RB1, H2BC11, ZNF302, PTTG1, ZNF268, ZBTB37, PROX1, ZNF331, ILF3, ZNF444, RARA, ZNF440, ZNF43, SMAD5, TAF12, CBX3, SERTAD1, BRF1, ZNF211, THAP7, ZFP90, IRX5, TCF7, POLR3F, ARID5B, VDR, ZNF655, HOXB2, TRIM21, ZNF253, SMAD7, PNN, SSRP1, ZNF263, BATF, SMARCE1, RXRB, KCNIP3, FOXF2, HDAC10, ZNF512, PIAS4, HOXA11, ERCC3, ZNF416, TRIP11, UBP1, POLR2C, GMEB1, NME2, ZFP28, HDAC8, GATA3, ELK1, POLR1C, HSF2, ZNF615, KLF9, ZNF641, CHAF1A, ING3, MSC, MYCBP, POLR1H, ONECUT2, NAP1L2, ZNF37A, PAPOLA, BCL6, GATAD2B, HSF1, BRCA1, PAX9, EPC1, ZNF407, SUZ12, NR4A3, RFXANK, ZSWIM4, PLAGL2, PHF20, TTF2, CNOT3, HDGF, RAI14, SNRPB, ZDHHC21, FOXD2, L3MBTL2, TAF1B, SIRT1, DIP2C, ZBTB24, ZNF714, RBMX, NFIL3, SNAPC5, ZNF83, GZF1, DAZAP2, NAP1L4, GTF2I, EDF1, BMAL1, NFXL1, ZNF707, YBX2, SOX4, HES2, BTG1, HBP1, BACH2, ZFY, ZNF606, PRP4K, SMARCD3, TCERG1, ELL2, DMRTA1, GTF3C5, FOXQ1, KLF12, DEK, ELF4, TFAP2C, SUPT6H, ZNF646, HOXC4, PHB2, TCF20, BRD8, ZNF571, ABT1, ZNF264, HIRA, MED4, PHF1, TRIM5, NPAS2, SUPT4H1, PCGF2, HOXC6, ZNF292, ZNF184, HOXD13, ZNF551, APEX1, NFKBIZ, ZNF567, TCF7L1, ZHX3, ZNF568, NR2F2, ZNF423, RNF6, SP2, TOP2B, MCM3, PCGF6, PITX2, NFX1, PIAS2, GTF3C4, TP53BP1, ZNF217, MYBL1, ZNF160, HIC2, ARID3B, PDCD11, ARID3A, ZNF582, DLX4, ZDHHC2, ZNF74, WWTR1, HDAC4, TFE3, STAT3, MYBL2, SOX2, HOXC11, GTF2H3, ATF3, GTF2H2, THRA, NCOA5, ZNF420, CNOT2, ZNF439, ZNF449, DDX54, NAB2, HOXA10, ZNF136, CRY1, MTA1, HOXB8, ZNF45, ZNF419, EOMES, RFC1, FOXD3, NFYC, ZNF234, TIAL1, EYA2, SOX13, MBD2, SRCAP, PRDM12, MLLT10, ZNF490, SALL3, HOXA2, SIRT7, ENO1, MITF, HAND1, NFE2L1, APC, MEN1, ATF2, ZBTB20, TRIP6, HOXD1, NFYB, IGHMBP2, HMGA1, SIX5, HOXA4, ETS1, ANKRD1, ZNF213, SKIL, MAML3, TLE5, ZNF557, PAWR, SALL2, ZNF586, TLX1, POLR2K, RYBP, DLX5, GSC, EBF2, CSDE1, FOXJ2, DIDO1, NKX3-1, KLF5, ZNF426, RAD54B, NKRF, TLX3, DBP, ISL1, DDX20, POLR2D, GTF3C2, ATF7IP, ZNF224, ZNF677, ASXL1, TCF4, ZNF266, SSBP3, GATAD1, SERTAD3, ZNF565, UBN1, SF1, SMAD9, CALCOCO1, ZNF3, DACH1, PHF3, CEBPZ, ZNF283, MAZ, PREB, TFEC, SIRT2, NR3C1, TBX18, JRK, ZNF382, ZNF441, ZNF649, L3MBTL3, HOXD4, ZNF24, CITED2, SAFB, PDLIM1, ZNF354B, GTF2A2, ZNF236, ZNF180, POLR3D, DPF2, ANKRD42, TRIP4, ZNF79, HOXB6, POLR2G, ZNF77, HOXB9, INSM1, GRHL1, BAZ1B, PA2G4, BCL3, EIF5B, ZNF345, ATM, TP53, ZNF277, CREBBP, ZNF91, HABP4, ZNF148, CREBL2, RELA, ZNF430, ZNF337, POLR2A, TFCP2, TCOF1, ZNF251, ZNF197, ALX4, MECP2, NRBF2, NFIC, FOXM1, AEBP2, E2F1, TARBP2, ASCC3, KHSRP, PRDM13, ZNF223, ZNF638, PHF21A, H2BC21, SMARCD1, TSHZ2, CEBPG, ETV1, XPC, GATAD2A, SUPT5H, CNOT6L, ELF1, CASZ1, TRIM24, EYA4, KNTC1, ID3, PHF2, ZNF8, PML, ZBTB35, HIC1, MEIS3, SRF, CHD5, PHF6, ZFP36, ZNF623, RARB, ZNF146, RBM7, JARID2, ZNF501, ZHX1, ABTB3, CNOT6, SSX3, NFYA, BRWD1, TAF9B, TFDP3, NFIA, ZNF384, HOXC8, ZBTB38, ZBTB9, IRF7, LRRFIP1, EGR1, ATF6, ZDHHC7, SMYD1, IRF3, CREG1, ZNF431, MAFG, YEATS2, CENPB, MYNN, ZNF189, BRD7, BMAL2, SP110, ZZZ3, MXI1, H2BC5, NFE2L2, SKI, NONO, EZH1, ESRRA, NRIP1, PMS1, NFRKB, NR1I2, ZNF593, MLLT1, NSD1, TAX1BP3, PBX3, HOXB13, WDHD1, ZNF695, SMARCD2, TRIP13, ZNF436, BNC1, ZNF274, ZDHHC9, FBXO7, TAF1A, KLF8, POLR2B, TFAP2A, ZFP1, SOX15, SSB, HAX1, RUNX3, AHR, DAB2, TRIM32, PRDM5, MCM7, ARID1A, PRRX1, CHD8, TBX1, DACH2, CRTC1, ZBTB17, ZNF208, HEY2, AFF3, ID2, NFATC1, NHLH1, CTCF, SUPT16H, DLX1, TOE1, PAX5, TRIM33, E2F4, SNAPC4, EAF1, CSRP2, ZNF546, SIN3A, ZFX, FOXC1, RAI1, ZNF558, ZNF471, TAF1C, GTF2E2, ING1, ZDHHC1, SUV39H2, NR1D2, LMO4, GTF2E1, ZNF41, WT1, CHD7, ZFP36L2, ANKRA2, ZIC3, UPF1, CBX8, ZNF2, RUVBL2, TBX3, TOX, H1-0, ZNF397, FOXA1, SIX1, ZBTB25, THRB, MRTFA, ZNF493, GTF3C3, GCM1, STAT6, FOSL2, ARNT2, EMX1, ZNF507, PYGO2, MED12, ZBTB34

Column: 5257896.f5.csv--TF
Caption: Supplementary Table S5: raw data for PCC results between lncRNAs and TFs  Click here for additional data file
Genes (337): WWP1, PHF5A, PRDM5, POLR1H, ERG, TNFAIP3, FLI1, RELB, TWIST1, ZNF585B, ZNF490, TBC1D2B, PRDM8, ZBTB17, ZNF462, SOX17, OLIG2, REXO4, TEAD1, POU2AF1, RBM15, ZNF708, ZNF875, POU4F1, ZNF177, SOX7, NFIB, RORA, ANKZF1, HOXB9, POLR1E, ZNF25, MYOCD, PRRX1, EN1, KLF9, IRF8, ZNF551, ETV6, TBR1, ZBTB20, ZNF283, HOXD3, ELK3, HOXA7, HMBOX1, SIX3, MATR3, SATB2, EGR3, ZDHHC21, SNAPC2, ZIC3, LMO2, ATM, BTAF1, EZH1, ZNF510, ZNF747, ZNF20, LHX1, HOXD1, AATF, ZNF160, ZNF248, SKIL, DLX6, FOXN4, ZNF121, EMX1, TAF1, ZNF382, NR3C1, ZNF550, POU6F1, E4F1, FOSB, EIF2AK2, FOXC1, GATA3, NR3C2, ZNF264, SP140, ING2, NCOR1, ELK4, TAF1C, GZF1, BIN1, TLX1, NR2E1, STAT5B, SATB1, AFF3, GABPB2, SIRT7, ATRX, THAP7, ZNF564, INSM1, ZNF324, TCEA2, SHPRH, HOXB6, TBX15, POLR2I, BMAL2, ZNF431, TCF4, NFAT5, TAF10, MTF2, EBF2, IRX2, TBX21, TSHZ3, COPS5, TRIM22, ARID5B, MYCN, SMARCE1, GFI1, TLE5, ASB8, NOTCH3, BCL6, ZNF254, ZNF586, SALL3, H2BC11, SNRPB, ZNF580, POLR2L, ZNF397, ZNF587, ZNF33A, NPAS2, HOXD11, POLR1C, FOXE1, YAF2, RING1, GLIS1, RUNX1T1, ZNF519, ZBTB37, CXXC1, CHD2, HOXA3, CREB5, POU2F2, ANKRD1, HOXA4, APC, PPARG, HABP4, GLIS2, CBX4, SLC2A4RG, ZNF70, EGR2, ING4, ZNF451, KLF2, NKX3-1, HCLS1, HOXD13, BRF1, HMGA2, SPI1, ZNF235, BRWD1, SP100, ZFY, BOLA1, MDM4, PITX2, HOXA5, PIR, BAZ2B, HOXB5, ZNF334, H2BC3, POLR3F, ZNF655, SMAD9, SOX21, AFF4, FOXF1, SNAI2, CTBP1, PIAS2, BNC1, ZNF483, CDX2, DLX5, ZNF26, SSX3, EBF3, CTNNBL1, TBX2, HDAC9, AFF1, MLXIPL, ZNF593, ZNF689, DMTF1, ZFP36, NOTCH2, OLIG1, HOXC11, ZNF606, ISL1, ASH2L, SSX2, TCF7, H1-10, ZNF444, KLF15, TFE3, ZBTB38, ZFPM2, PHTF1, NME2, CREBL2, HDAC10, CAVIN1, RREB1, EPAS1, E2F2, ZNF546, NEUROD1, CBX7, ZNF524, LHX6, FOXF2, GATA4, VAX1, STAT5A, ZNF345, HOXC5, IRX5, ARID4A, SIM1, HAND1, ZNF276, ZNF417, PRDM1, STAT1, FOXP2, ZFP41, ZNF124, ZNF493, HAND2, ZNF141, DACH2, ANKRA2, DNMT3A, MXD3, HSF1, EZH2, ZNF8, MYNN, ZNF445, PAX5, TOX, TRIM33, ZNF571, HIC1, IRF1, IRF4, GCM1, ZNF695, PCBD2, OTX1, ZNF573, ASH1L, POLR2F, ZNF410, ZNF675, TOB1, TFAP2E, NR2C2, SCMH1, HIVEP2, SP110, YEATS4, GLI4, REL, MEF2C, ZNF91, CEBPA, ZNF337, ZBTB32, TFEC, BCL11A, NFKBIL1, EMX2, KLF4, ERCC6, HOXA2, NFYA, SMYD1, ZNF479, CIITA, NFXL1, KLF5, KLF11, LMO3, MSC, BDP1, SOX15, KLF7, JMJD1C, ZNF566, MBD3, EDF1, ZNF23, MLLT10, POU3F1, RFXANK, ZBTB25, CREB3L1, KLF12, PPAN, HOXA13, PURA, ZNF236, ZNF117, EOMES, DAB2, ZNF81, EPC1, TSHZ2, MEIS2, SALL1, MAF1
